Paper: PMC2850895
Gene lists read by software from the paper's tables and supplementary files (Rummagene). Names were converted to human gene symbols, whatever the organism studied; row order is not kept.

Column: 1471-2350-11-44.nxml--Genes
Caption: The genomic regions corresponding to COL6A**1**  Genes, corresponding genomic regions and protein products included in the COL6-CGH micro-array designHSPG2COL6A3COL29A1;COL6A6ITGA1;ITGA2TNXBITGB1DCNITGA5;ITGA7CSPG4COL6A1;COL6A2BGN
Genes (7): COL6A3, HSPG2, ITGB1, BGN, TNXB, DCN, CSPG4
